Paper: PMC4275228
Source: Rummagene, which extracts columns of genes from supplementary tables. Genes are given as human symbols even where the study used another organism, and not in the table's order.

Column: pone.0115489.s002.docx-9-Subtype
Caption: the major genetic assemblages of G. duodenalis were obtained from GenBank (Table S1 in **S1 File**)  Table S1, Accession numbers for gene sequences obtained from NCBI. All reference sequences used in this study from the three genes are listed in this table. Table S2, Molecular characterization and accession numbers of isolates obtained from hospitals based on sequencing data from the gdh , bg , and tpi genes. The genetic assemblage of each sequenced isolate from the HC group and its accession numbers are displayed in this table. Table S3, Molecular characterization and accession numbers of isolates obtained from the day-care center based on sequencing data from the gdh , bg , and tpi genes. The genetic assemblage of each sequenced isolate in the DC group and its accession numbers are displayed in this table. Table S4, Molecular characterization and accession numbers of isolates obtained from veterinary samples based on sequencing data from the gdh , bg , and tpi genes. The genetic assemblage of each sequenced isolate from the VET group and its accession numbers are displayed in this table. Table S5, Molecular characterization and accession numbers of isolates obtained from environmental samples based on sequencing data from the gdh , bg , and tpi genes. The genetic assemblage of each sequenced isolate from the ENV group and its accession numbers are displayed in this table. Table S6, Distribution of each source as a percentage within each genetic assemblage. Each assemblage was examined to identify the source that contributed the most isolates. The table presents the proportion of each source of contamination (HC, DC, VET and ENV) within each genetic assemblage. Table S7, Samples with double peaks within each loci. All samples that presented double peaks are listed based on sequencing data from the gdh, bg, and tpi genes. Table S8, Correspondence between subtypes and sequences of the bg gene in the isolates. Correspondence between subtypes of the bg gene and the associated isolates. Each subtype (S) presents at least one isolate. The main subtypes revealed many isolates in one subtype. Table S9, Correspondence between the subtypes and sequences of the gdh gene in the isolates. Correspondence between subtypes of the gdh gene and the associated isolates. Each subtype (S) presents at least one isolate. The main subtypes revealed many isolates in one subtype. Table S10, Correspondence between subtypes and sequences of the tpi gene in the isolates. Correspondence between subtypes of the tpi gene and the associated isolates. Each subtype (S) presents at least one isolate. The main subtypes revealed many isolates in one subtype. Table S11, Correspondence between the haplotypes and sequences of the gdh gene in the isolates. Correspondence between haplotypes of the gdh gene and the associated isolates. The main haplotypes presents many isolates with each haplotype. Some haplotypes showed a mixture among the different groups. Table S12, Correspondence betw [...]
Genes (17): FAU, RPS26, RPS25, RPS17, HTR1E, RPS19, RPS27, RPS24, RPS23, RPS15, RPS18, RPS20, RPS29, RPS28, RPS21, RPS16, RPS13
